Paper: PMC6477509
Gene lists read by software from the paper's tables and supplementary files (Rummagene). Names were converted to human gene symbols, whatever the organism studied; row order is not kept.

Column: fonc-09-00259.nxml--Target_antigen
Caption: CD37, CCR4, and the 2 alleles of the T cell receptor beta chains (TRBC1/TRBC2) (**Table 1**)  CAR T/NK cells for the treatment of CTCLCD4CD5CD7CD30CD37CCR4TRBC1TRBC2CD3
Genes (6): CD7, CD37, CCR4, CD4, CD5, TNFRSF8
